Paper: PMC4140868
Gene lists read by software from the paper's tables and supplementary files (Rummagene). Names were converted to human gene symbols, whatever the organism studied; row order is not kept.

Column: bbug-5-234.nxml--Target
Caption: have been developed and approved by the FDA to treat a number of cancers (**Table 1**)  Table 1. Small-molecule tyrosine kinase inhibitors and monoclonal antibodies available in the market to treat human cancersBCR-ABLEGFRVEGFRHER2B-RafALKSrc/AblCD20VEGFCTLA-4
Genes (7): CTLA4 ERBB2 KDR EGFR ABL1 ALK VEGFA
